Paper: PMC10351730
Gene lists read by software from the paper's tables and supplementary files (Rummagene). Names were converted to human gene symbols, whatever the organism studied; row order is not kept.

Column: pone.0286056.pdf-3-Gene_symbol
Genes (9): EBI3, IL1A, NCOR2, EGR2, RGS1, GDF15, SGK1, SPP1, HAVCR2
